Paper: PMC13752047
Gene lists read by software from the paper's tables and supplementary files (Rummagene). Names were converted to human gene symbols, whatever the organism studied; row order is not kept.

Column: Data_Sheet_3.DOCX-8-编号
Genes (5): CLIC1 C6orf47 BAG6 PRB3 GPANK1
